Paper: PMC3960187
Gene lists read by software from the paper's tables and supplementary files (Rummagene). Names were converted to human gene symbols, whatever the organism studied; row order is not kept.

Column: oncotarget-05-0029.nxml--HGNC
Caption: discovered in a murine erythroleukemic cell line [6] and named E-KLF (Erythroid Krüppel-like factor, KLF**1**)  Classification and summary of the SP/KLF family in humansSP1SP2SP3SP4SP5SP7SP8SP9KLF1KLF2KLF3KLF4KLF5KLF6KLF7KLF8KLF9KLF10KLF11KLF12KLF13KLF14KLF15KLF16KLF17
Genes (25): KLF5, KLF2, KLF4, SP3, KLF3, KLF8, KLF17, KLF7, KLF16, KLF1, SP7, KLF10, SP4, SP8, KLF11, SP1, SP5, KLF14, KLF9, KLF12, SP2, SP9, KLF15, KLF6, KLF13
